Paper: PMC8786632
Source: Rummagene, which extracts columns of genes from supplementary tables. Genes are given as human symbols even where the study used another organism, and not in the table's order.

Column: mmc6.xlsx-S6_7_Enriched_plasma_proteins-protein
Caption: onto the map, four patient groupings, or endotypes, were resolved (Figures 5B and S3; **Tables S6.1**)  Table S6. Patient grouping defined by immune polarization and enriched GSVA (Gene Set Variation Analysis) pathways and plasma proteins, related to Figures 5, S3, S4, and S6Patient groupings defined by immune polarization in Figure 5 and enriched GSVA pathways and plasma proteins for each of the patient groupings are shown. FDR tables related to Figures S3 and S6 are also provided
Genes (315): FCRL1, CTSL, NCF2, CD1C, DCN, ITGB1BP2, TNFRSF11A, PLXDC1, MEP1B, CEACAM8, MASP1, IFNG, CANT1, PARP1, NPTXR, DKK1, HNMT, THPO, SIT1, CCL23, PTN, SUMF2, EIF4G1, IL4R, INPPL1, BTN3A2, MAX, FES, IL17D, CD4, NADK, TNFRSF10B, SH2D1A, HPGDS, GDF2, IL12B, NPDC1, SDC4, ANXA4, CD274, FST, TNFRSF13B, PDP1, ITGA6, PRSS8, IL17C, AMN, ERBIN, RCOR1, FGR, LAT2, SERPINB8, TNFRSF11B, IL20, CCL2, NTF3, FGF23, ENAH, IL2RB, TNF, IL10RB, PDCD1, APEX1, EGFL7, HGF, CAPG, HEXIM1, IL1A, PPP1R2, HCLS1, STXBP3, IL12RB1, CDH2, FABP9, PIK3AP1, ANGPT2, OSCAR, ANGPTL7, LAMP3, GAL, BANK1, LGALS9, CCL13, FCRL3, FKBP4, VCAN, ENTPD5, APLP1, AXIN1, CXCL8, ITGB7, KLK10, DSG4, CES2, SORT1, TFF2, CA12, ADAMTS13, ZBTB16, METRNL, AGRP, ACP6, DPP7, PRKCQ, SRPK2, FKBP1B, CA14, NBN, MERTK, COMT, CDHR5, DECR1, PAPPA, BMP6, CCDC80, CALR, LILRB4, CCL20, CSNK1D, CST5, SEMA3F, CCL25, RASSF2, SERPINB6, SLAMF7, FOXO1, CXCL10, LIF, EDAR, TMPRSS15, PPP1R9B, DAPP1, QDPR, ENO2, CHRDL2, USP8, PXN, REG4, CD40, NGF, OLR1, THOP1, TSLP, GHRL, TOP2B, BACH1, CD83, ICA1, KYAT1, NUCB2, HSPB1, GH1, DGKZ, ANXA11, BIRC2, SNAP23, TANK, TEK, SPON2, F2R, DIABLO, STX8, MAEA, CRKL, STK4, PRELP, SERPINA9, NFATC3, CLEC1A, CD28, NF2, MMP7, CA13, CD244, TNFRSF10A, SH2B3, PRDX1, IL18, CD40LG, IL18R1, GLRX, PSIP1, HBEGF, NOS3, RRM2B, PRDX3, LRP1, CTSO, GDNF, GRAP2, CD79B, ENTPD2, F3, CSF1, ADGRG1, IGFBPL1, CXCL6, IL7, DFFA, ENTPD6, LAG3, FOSB, CKAP4, AGER, IFNLR1, FAM3C, PRKRA, ITGB6, VEGFA, DAB2, CD5, LEP, IKBKG, NPPB, IRAK4, AIFM1, NPPC, CXCL5, PRSS27, PTK7, HDGF, NUB1, LRIG1, NECTIN2, IL10, PLAU, FGF21, TREM1, CLSTN2, THBD, SIRT2, ALDH1A1, PDGFB, PDCD1LG2, PILRB, VASH1, MCFD2, EDIL3, PADI2, ROR1, PAG1, ACE2, ADGRG2, CCL7, RTN4R, MAGED1, ENPP7, CA5A, CLMP, ITGA11, STAMBP, PVALB, CDCP1, BTC, ANGPTL1, SLAMF1, TXNDC5, ANGPT1, PRKAB1, CLEC4G, TIGAR, CLEC5A, BOC, TNFRSF9, IL16, MAP4K5, THBS2, EGLN1, DPP6, CALCA, RNASE3, REN, DCBLD2, CCL17, ADM, LILRA5, GLO1, FABP6, KRT19, AMBP, YES1, SMAD1, SRC, NOMO1, TYRO3, SIGLEC7, MGMT, FXYD5, MVK, GALNT10, CXADR, EIF4EBP1, PLXNA4, FCRL6, CD2AP, LRP11, TRIM5, IL1RN, IDUA, CXCL1, BAG6, SPRY2, CD84, ITGB1BP1, ADGRE2, MILR1, XCL1, TNFSF14, PGF, TINAGL1, TGFA, CLSPN, IRAK1, CD164, IL33

Column: mmc7.xlsx-S7_2_FDRs_for_plasma_protein-analyte
Caption: T cells, as well as proliferative-exhausted (hybrid) CD8+ T cells at T3 (Figure 6B; **Tables S7.1**)  Table S7. Statistical analysis of PASC factors with multi-omic measurements, related to Figure 6Statistics of relatedness of PASC factors and their associations with cell polyfunctionality, single-cell immuno-phenotyping, and plasma proteomics and metabolomics are shown
Genes (439): CLEC4G, FLT3LG, IL22RA1, HSPB1, FABP2, NPTXR, MERTK, ITGB7, AGR2, SPON2, CDH2, PTH1R, RTN4R, MARCO, PSIP1, CCDC80, DAPP1, CLSPN, RNASE3, PAG1, TSHB, CXCL12, PTK7, TGM2, CCL19, ARG1, PLIN1, IL12RB1, ENAH, USP8, SOD2, TNF, CLEC4C, LAMP3, NOMO1, NRTN, VEGFD, GAL, ACE2, GDNF, PPM1B, DNER, CD244, STXBP3, YES1, TYMP, LPL, SIT1, FCRL1, OLR1, TINAGL1, CCL11, DPP6, ATP6AP2, DCBLD2, IL2, PRELP, FABP6, CEACAM8, MILR1, PDCD1LG2, RASA1, CXCL6, PRDX3, ANGPT2, FES, LILRA5, DAB2, BIRC2, CCL28, CD1C, SULT1A1, PRDX1, FBP1, PON2, PTN, IRAK1, HEXIM1, AMN, BANK1, EIF4EBP1, GRAP2, PDGFB, IL10, HAVCR1, ADGRG2, TMPRSS15, ENTPD5, ICA1, CSF1, TIGAR, TNFSF14, TANK, PIGR, CXCL10, DSG4, IGFBPL1, TNFRSF9, VEGFA, CD5, NFATC3, THPO, KITLG, XCL1, DIABLO, CLEC4D, FOSB, S100P, IL7, PRKAB1, HMOX1, TNFSF11, ACP6, ERBIN, LRP1, CDSN, IL6, FGF19, PLXNA4, DECR1, NPPC, S100A12, LRIG1, REN, TGFB1, CAPG, CXCL8, TSLP, PLAU, IL18, ADAMTS13, CRKL, EIF5A, AMBP, ITGA11, IRF9, HDGF, APEX1, FST, FCGR2B, ALDH3A1, AGRP, METAP1, BTN3A2, PRDX5, PVALB, EPO, TNFRSF13B, LGALS9, PDCD1, GALNT10, F3, ITM2A, SDC4, LILRB4, F2R, CANT1, SPRY2, IL2RB, CTSH, APLP1, IL36R, FOXO1, NF2, CD79B, PTX3, CD83, EIF4G1, SERPINA12, CD84, STAMBP, VSIG2, CLEC6A, IL16, CD274, TNNI3, CA5A, CTSO, SORT1, TNFRSF10B, BAMBI, MAX, TGFA, SNAP23, THOP1, IL4R, ANGPTL1, COMT, TNFRSF11B, AHCY, FABP9, CALCA, IL18R1, IL5, TRIM5, STK4, IFNLR1, SMAD1, FGF2, CCL7, MCFD2, CXADR, SIRT5, PADI2, IRAK4, ALDH1A1, LTA4H, LRP11, ENO2, ST3GAL1, TNFRSF11A, CNTNAP2, VCAN, GLO1, VASH1, KLRD1, CD28, KYAT1, PAPPA, NQO2, MAGED1, CLMP, CCL17, FGF21, SLAMF7, CLEC4A, THBS2, CD40, CLUL1, ANGPT1, EDAR, AXIN1, PDP1, PLXDC1, ANGPTL7, SH2D1A, ARNT, IL12B, BACH1, QDPR, NTF3, GALNT3, FCRL3, TFF2, MAEA, LHB, CDHR5, FCRL6, LAT2, SRPK2, CCL8, RCOR1, CSNK1D, PRSS27, CCL13, HPGDS, ADGRG1, ANXA11, ADGRE2, PDGFC, DKK1, OSM, CKAP4, CES2, SRC, TREM1, JUN, BOC, LAG3, SSC4D, DGKZ, CCL20, MMP7, CXCL9, LEP, IL20RA, GLB1, GH1, SERPINB6, IL17C, REG4, PRKRA, TNFRSF10A, IL15RA, PILRB, IL13, RARRES1, FKBP4, BMP6, IL1A, EDIL3, STX8, PRKCQ, CLEC5A, TEK, TRIM21, KLK10, FGF23, MGMT, TOP2B, INPPL1, CTSL, AIFM1, THBD, NUCB2, MMP12, PPP1R9B, CCL3, CASP8, PTPRJ, IL17D, CALR, SH2B3, ARTN, NOS3, METRNL, CRH, FKBP1B, RASSF2, IL33, SIGLEC7, PRSS8, NECTIN2, ENTPD6, OSCAR, DCTN1, NPDC1, CXCL11, NCF2, LIFR, DDC, HSD11B1, PSMA1, DPP10, MASP1, LTA, CD40LG, MMP10, GHRL, EGFL7, HAO1, CA12, SLAMF1, ROR1, CST5, MAP4K5, SIRT2, RRM2B, TRAF2, CCL2, NTF4, CLEC1A, MEP1B, ENTPD2, SERPINB8, STC1, WAS, FXYD5, IFNG, ITGB6, FAM3B, GLRX, CD4, CA14, DPP7, BID, BTC, PIK3AP1, CLSTN2, ADM, NPPB, IL20, DCN, IL17A, FAM3C, HBEGF, CDCP1, IL4, IL1RN, ADA, MVK, SEMA3F, PPP1R2, IDUA, CTRC, CA13, TYRO3, KPNA1, PXN, SERPINA9, ITGB1BP1, LY75, ITGA6, NADK, ANXA4, CD2AP, CHRDL2, CCL25, PARP1, PGF, ITGB1BP2, CXCL5, TNFSF12, ENPP7, HGF, HCLS1, BAG6, NBN, IL24, CCL23, ZBTB16, HNMT, KRT19, AGER, CNTN2, DFFA, SELPLG, CXCL1, IL10RB, NUB1, FGR, CD164, TPSAB1, IKBKG, NCR1, NGF, TNFSF10, CX3CL1, LIF, CCL4, TXNDC5, MMP1, CLEC7A, GDF2, SOST, RIGI, EGLN1, SUMF2, IL10RA

Column: mmc3.xlsx-S3_1_Expanded_CD8_cluster-Gene_Name
Caption: whereas group 2 TCRs were dominant at T3 but not T2 (Figure 3B, upper; **Table S3.5**)  Table S3. Differential expression of clonally expanded versus contracted T cells and TCR cluster sequences, related to Figure 3Differentially expressed genes in CD8+ T and CD4+ T cells that clonally expanded compared with those clonally contracted. TCR alpha and beta chains from CD8+ and CD4+ T cells used for lineage-tracing transcriptomic and percentage-based analyses with respective clusterings denoted are also provided. FDR tables related to Figure 3 are also provided
Genes (279): COG3, TTC39C, SEC61G, RPS15A, RPL34, DDX18, SON, DDX21, MT-CO2, RPS19, XRCC6, CSKMT, POLR2A, TRPM7, RPL39, RPS9, RPL7, SERTAD1, DGKD, LEPROTL1, MT-CO3, CD8B, NFATC2, RPL6, CHD1, AKNA, KLF6, SNRPC, MT-CYB, CREBRF, RPL22, STK17B, PEBP1, RPL37A, RPL41, RPL35A, SARAF, VAPA, RPL32, GADD45B, TENT5C, RPS18, TPT1, SIRPG, KMT2E, RPS5, CWC27, RPL10, MLST8, RGCC, RPL31, BLTP1, CITED2, NOP58, TPP2, RPSA, TNFAIP3, EEF1B2, TSPYL2, RPS4Y1, HEXIM1, JUNB, CD48, ENOPH1, PDLIM2, RPLP2, SIKE1, MYADM, NLRC5, MT-ATP8, RPLP1, DOCK2, FHIP2B, CD160, RPL13, NOCT, XIAP, EIF1, RPS27A, FOS, MIF, EZR, SF3B1, GZMK, MCL1, RPS29, MYCBP2, MARCKSL1, ATP2B1, GIMAP6, ZFP36, RBM39, RPL30, NIN, RPS14, RPS6, DUSP2, LCP2, BRD2, RPS27, PPP1R10, IWS1, EIF3A, RSL24D1, TTC3, RSRP1, ANKZF1, STK4, RSL1D1, DDX3X, IP6K2, NFKBIZ, SRRM2, BTG2, COTL1, EIF4A3, ATM, DUSP1, REST, KLRB1, RNASEK, RPL38, RPS23, RPL5, RPL35, TMEM107, RPL12, SERTAD2, HSP90AB1, FCER1G, ODF2, IER2, EML4, SRSF5, RPS21, RPS8, LYSMD2, RPL21, CAMK4, CHD3, RPS13, ARPC1B, ARL5A, RPL11, ACIN1, RPL27A, INO80D, NDUFA3, APOL6, MYH9, ZMYM2, EDEM3, EXOSC7, H3-3B, SRSF7, UBA52, MBNL1, PPP3CC, NFKBIA, RPS25, GTF2F2, RPS12, MT-ND2, TAF15, RACK1, TSC22D3, TUBB4B, SEPTIN7, FXR1, ZFP36L2, GNAS, FAM177A1, NSL1, CD46, LUC7L2, IDS, BAZ1A, H2AJ, MT2A, JUN, LBH, RPLP0, H1-3, CLEC2B, RPL36, PPP4R3B, PMAIP1, LYZ, PPP1R15A, CMC1, FYRD1, DNAJB1, CD27, RPS20, RPL18, RGS1, H2AX, ACAP1, GGNBP2, TTC17, RPS28, PMS2, PTPN11, SLC38A2, H1-4, CXCR4, PFDN5, RPL13A, YPEL5, SLC2A3, ACAP2, PQBP1, PTPRCAP, SEL1L, S100A9, PYHIN1, NOP53, MT-ND4L, RPS16, HLA-DMA, ETS1, SLC25A6, NPM1, TOMM7, QTRT1, SLC12A6, RPL9, SMARCA5, MT-ND5, CCL3L1, TOB1, SMDT1, AIMP1, SLAIN2, UBL5, NDRG1, RPL8, ATP5MK, ATF7IP, ITM2A, SYNE2, TMA7, HSPA5, TLE5, NR4A2, FOSB, RPL37, ERVK3-1, LYST, POLR2J, SYTL1, PDCD1, SLFN5, EEF1A1, IRF2BP2, VPS13A, METAP2, RPL10A, IL10RB, SUCO, CCNL1, ECH1, E2F3, MIB2, HERC2, TNF, DNAJA1, NCOR2, RAB10, DYNC1H1, CD7, H4C3, S100A8, ATP5F1E, MT-ND3, DDX60, CD69, JUND, CD74

Column: mmc3.xlsx-S3_2_Deleted_CD8_cluster-Gene_Name
Genes (292): IFT25, SCAND1, ATP6V0C, TAP1, NDUFB4, POLD4, PSMC3, ZMAT2, ISG20, FKBP8, RAB8A, GLRX, PRELID1, GLIPR2, NBDY, UBXN1, LCK, PPP2R1A, ENO1, ZNHIT1, CALR, C12orf75, FGFBP2, LITAF, TSPO, IFITM2, IFI6, CD6, CBX3, PLD3, ARHGDIB, TGFB1, PSMB6, PKM, DDT, ZAP70, ARL6IP5, BATF, TMSB4X, PSIP1, ASCL2, CD52, CST7, LSM8, PIM1, RNF149, HLA-A, KLRG1, SYNGR2, PSMB9, RPN2, CLIC1, MYL6, RPS27L, TMC6, S100A10, GZMB, SLC25A3, SELPLG, TMED4, IFITM1, EMP3, ALOX5AP, PSMD4, DNAJC1, RPS6KA1, MGST3, PRDX2, PTMS, NKG7, BST2, ITGB2, LRP10, MAF1, ANXA6, SPON2, VPS26B, PSAP, KLRD1, EIF6, S100A11, CD5, SUMO2, SCAMP2, ATP6V0E1, XBP1, S100A6, PRSS23, PSMB8, CCL4, PSMA7, SERF2, COX4I1, PSME1, CSRP1, TXNDC12, SPCS2, TUBA4A, GOLGA7, LSM7, BTN3A2, CTSW, UQCRFS1, TBX21, RPA2, LYAR, UQCRH, GPBP1, SRGN, TMEM50A, YWHAQ, TPI1, DBI, TMEM219, EFHD2, PCBP1, LAPTM4A, CLIC3, LRRFIP1, S100A4, ORMDL3, PLP2, FCGR3A, ZNF683, PTPN18, MRPS18B, SUN2, H3-3A, CD3D, CX3CR1, HLA-C, CYBA, TPST2, PPP1CA, OAZ1, NDUFB7, SNU13, SELENOK, NCR3, GTF3C6, HCST, RUNX3, CD2, PAXX, PSMB3, LIMD2, TTC38, DHRS7, PRDX5, CASP1, IL32, OSTM1, MRPL52, SSB, HLA-DPB1, CELF2, TAF7, GNPTAB, CES1, LGALS1, SH3BGRL3, COX5A, COX7A2L, CD247, MYL12B, ATP5F1B, CD63, WDR83OS, GNLY, BSG, ATG3, ARHGAP4, CD99, APOBEC3G, TSPAN2, SSBP4, NAPA, PPP1R18, MAD2L2, LAIR1, ARRB2, POLR2K, PXN, TADA3, KRT10, MTCH1, PGK1, CCNDBP1, ATP5PF, RBL2, HMGB1, PTPN1, WAS, STARD3NL, SSBP1, BLOC1S1, ERH, ELOVL1, HMOX2, PLAAT4, UBE2L3, MVP, VSIR, CHCHD2, MORF4L1, OSTC, COX8A, BCCIP, LCP1, SCP2, DCXR, LSP1, CD3E, PFN1, NSA2, SUCLG1, COX6A1, NDUFA12, KDELR2, DSTN, TYROBP, PTGER2, RPAIN, UCP2, VCL, ADGRE5, CCL5, PGAM1, HMGN3, PSMB1, PRF1, TUBA1B, ATP5MF, SLC25A39, MRPL41, ARPC5, RAP1B, CCT4, B2M, CTDSP1, PLEKHA1, GZMH, CALM1, GNG5, ITGB7, HOPX, MIEN1, HLA-B, TRIR, S1PR5, FLOT1, NOSIP, CFL1, BRK1, ADGRG1, WDR1, CCT2, RAN, CCDC107, ADRM1, ITGB1, CHORDC1, SDF2L1, RPN1, RNF114, OTUB1, FCRL6, NHERF1, KLHDC3, SUB1, CDC42EP3, TRAPPC1, LAT, SLC10A3, RBX1, ERG28, CCND3, PLEKHF1, CD320, ATP5MC3, SUMO1, CYTH1, POLR2G, CDK2AP2, SPOCK2, BCAP31, MRPS6, PSMD8, CRIP1, LY6E, SYNGR1, MYL12A

Column: mmc3.xlsx-S3_3_Expanded_CD4_cluster-Gene_Name
Genes (289): CXCR4, CFLAR, G3BP2, ME2, SEC13, NPC2, GPKOW, WDR83OS, C6orf62, LGALS3BP, PSMA6, BCLAF1, RPL22L1, CAPZB, LEF1, FYRD1, MED15, HIGD2A, SNX3, CNOT2, ALDOA, ZNF683, TMSB4X, ARF6, HSPA5, PTBP1, MAGOH, CCNH, UQCRC2, ADH5, TUBA1B, CD164, BTG2, BATF, RBIS, SLC75A1, SLTM, TOMM5, ATP5MK, YWHAZ, KXD1, AKAP13, SKP1, PEX16, P2RY8, SLC25A11, CD48, NDUFA1, GTF3A, RWDD1, DUT, SERPINB6, FOS, SCP2, TAPBP, ATP6AP2, CALM3, MORF4L1, DUSP1, VIM, ATP5F1A, VDAC1, LGALS1, UCP2, CD247, FIS1, H2AZ2, CCAR1, DYNC1LI1, TNFRSF1B, ZFP36, ITGB1, UBE2Q2, PSMB2, TSC22D3, HMGN3, SEPTIN9, TENT5C, CDC42EP3, HNRNPM, CENPC, ELOB, RNF187, NEDD8, SRGN, RPS5, PYCARD, PDCL3, SNU13, MAPRE1, OST4, POU2F2, SDAD1, TGFB1, CCND3, XRCC6, KRT10, PIK3R1, ILF2, RPS11, TUFM, TUBA1A, TAGLN2, PAK2, RHOA, RPL17, FGD3, YY1, IER2, EZR, IDS, DOK2, SNX17, MRPL20, TRMT112, CAP1, TMEM14B, HLA-B, PSAP, FLT3LG, TMSB10, NFATC2, TUBB, PGK1, GUK1, ARPC5L, TOMM7, SRSF2, LAMTOR4, SQSTM1, PXN, ELOVL1, MRPL34, GEMIN7, CCDC85B, S100A4, APEH, PDCD5, AP1G2, ERAP2, WDR37, TRPT1, USP15, SEC31A, MT2A, CMC1, AAAS, CD40LG, FBXO7, NDUFS6, LSM14A, GNG5, LBR, ARL4A, SMDT1, ORMDL2, PTDSS1, NSA2, NDUFA3, ARFIP2, VPS29, LIPA, PGAM1, PFDN1, NSG1, HARS1, DDIT4, GNLY, GET3, ICAM3, LIME1, SPCS1, BEX2, ZNF706, JUN, ATRX, NEU1, NME2, TOB1, DR1, COX7A2, VSIR, ACAP1, SURF1, CD320, ATXN10, PQBP1, RSRP1, SF1, RNPS1, CSRNP1, SLC66A3, CUTA, TPT1, RGCC, RBX1, FXYD5, NSD3, TMOD3, KIF9, NR4A2, BHLHE40, ARHGEF1, AP1S2, SERTAD1, U2SURP, PA2G4, CD69, PKM, PRNP, EIF4EBP2, ST13, KLF2, ZMAT2, WIPI2, ADGRG1, UFC1, STAU1, GLOD4, M6PR, ARIH1, C1orf21, S100A10, NFIC, NDFIP1, MRPL23, NDUFB3, RAC2, TRABD, GLRX, SDF4, MPHOSPH8, LSP1, SLC25A20, CTSW, ANKRD11, SCML4, CHRAC1, GNPTG, RPL10A, JUNB, CFL1, ANXA2, ARPC1B, LAIR1, CUEDC2, PIK3IP1, LY6E, ATP5PF, GBA1, DBNL, KHDRBS1, UBN1, HLA-A, NBDY, IKZF1, EIF5, ANXA6, UROS, NICOL1, AKAP9, BTN3A2, CYCS, YTHDF2, RPL37A, FOSB, RELB, UBE2I, TACC1, SRRT, RUNX2, SNRPD3, NIPBL, RGS19, IER5, ANXA4, RAB1B, FAU, NFKBIA, FKBP11, CHST12, TUBA4A, HOPX, BPTF, ENO1, ZFP36L2, SMIM29, RPL27A, HLA-F

Column: mmc3.xlsx-S3_4_Deleted_CD4_cluster-Gene_Name
Genes (278): SSR4, SUCLG2, RAB24, STAT1, ATF7IP, FGFBP2, CPSF2, TMED2, GABARAPL1, NPDC1, SPOP, SEPTIN1, EEFSEC, MED10, CCNK, GRAP2, HNRNPA2B1, CYTIP, PUM3, PSMB9, STARD3NL, PYHIN1, MARCKSL1, ISG15, DNAJB6, MIF4GD, MTSS1, NTMT1, APOBEC3D, ERO1A, CENPK, RPS4X, CCDC57, AOAH, HNRNPF, USP28, MYL6, HIF1A, RPL10, ERAP1, ALOX5AP, EPB41, XAB2, CCSER2, MRPL22, EEF1D, HLA-DPA1, GPSM3, ARPC5, ANP32A, SETX, P4HB, NHP2, SMG1, OSTF1, HPCAL1, PDLIM1, JAK1, GZMA, APPL1, GADD45GIP1, CSDE1, ANAPC11, TRAPPC1, NDUFA12, GON4L, IL10RA, RPS26, PNN, RAB27B, PRSS23, VMP1, DDX5, ENOPH1, RFC1, COX4I1, RPL21, APOL6, RPS3, MYO1F, LIMA1, TXNIP, PIK3R4, ATM, CST7, RPL36AL, NACA, FAM219B, UVRAG, DAZAP2, IRF1, IFITM2, ALDH16A1, UBASH3A, PET100, MT-CYB, RPL29, CDC42, UBE2G1, CHLSN, CHORDC1, DNAJC19, LCP1, XRCC5, PITPNB, CGAS, RPS15, MTR, KLRB1, COPZ1, HMGB1, IL32, KAT6B, FCRL3, RPLP1, TRMU, RPS14, PRKAR1A, TBCK, CD96, ZNF675, TAPBPL, PHB2, SPRYD3, ORC4, APH1A, PTMA, TGFBR3, PPP4R1, MAP3K8, NCOR2, OAZ1, ISG20, CD5, CLEC2B, RHOG, GZMK, MT-CO3, TOR2A, ZAP70, ECHS1, CD74, DDX17, TRRAP, DNM1L, COQ8A, TMEM256, TRPV2, PRPF38A, GOSR1, METTL26, RPL28, ZNF830, PPDPF, PSME1, SMCHD1, NKG7, YWHAB, FCRL6, CARD8, FTL, MRPS34, DIP2A, TIMMDC1, IL16, PSMA7, CDC50A, STK10, FCGR3A, LCK, APAF1, RAB6A, NAA38, PLAAT4, FBXO3, PSMD2, NDRG3, EIF4A2, NPEPPS, RPS27A, RNF168, PAIP2, SEC23IP, RPL8, RPL13, SP100, ANKIB1, H2AZ1, GBP1, SIGIRR, HLA-C, BTG1, AIMP1, TSPAN31, RNF115, COMMD5, RPL41, GZMB, SMARCA2, BAZ1A, FOSL2, ARHGDIB, HP1BP3, RPS12, PSMD1, USP10, SEC11C, SMC3, DYRK1A, EIF2AK1, CD3D, COL6A2, PDCD4, ISCU, RSL1D1, RPS16, PRKCI, NAP1L1, GINM1, MT-CO1, GZMM, RPS19, THOC1, CD2BP2, GIMAP7, ATAD1, KLRD1, SKAP1, SORL1, MYOM2, SSR2, CDK5RAP3, NDUFS2, CCL4, WASHC2C, SCAND1, SAMD9L, PPIB, PBXIP1, BANF1, CCL5, ITK, SLC25A4, RPL30, LRIF1, RPL24, CIB1, TRAPPC3, COTL1, SLC35B2, RAP1B, RETSAT, USF1, SNRPD2, RBCK1, RPL32, PRKACB, HLA-DRB1, ANKRD39, RAB14, PSMB10, GFPT1, SPTLC1, DTX3L, HCST, RPL35A, UTP14A, PTGER4, SDHA, ISCA2, H1-3, HLA-E, ODF2, RPS23, PELI1, TERF1, ARB2A, SASH3
